Paper: PMC9822106 (part 148 of 178)
Source: Rummagene, which extracts columns of genes from supplementary tables. Genes are given as human symbols even where the study used another organism, and not in the table's order.

Column: pcbi.1010761.s009.xlsx-Fib_GEMs-V1457
Genes (16): SLC9A8, MGST1, ATF7IP, NOTCH2, ANKHD1, PAN3, MED14, THAP6, PRKACA, ETFDH, MTMR12, FOXK1, SENP1, XIAP, ITCH, PLXNA3

Column: pcbi.1010761.s009.xlsx-Fib_GEMs-V1458
Genes (18): PASK, FAM24B, NPHP3, TAPT1, DUOX1, LYNX1, FCRLB, EME2, SBNO2, ALS2, NPLOC4, COL5A1, TGFBRAP1, CASP2, SOCS5, PHKG1, NOL9, SMG7

Column: pcbi.1010761.s009.xlsx-Fib_GEMs-V1459
Genes (18): CPEB2, UBA7, MSL2, OSBPL11, AGAP4, GADD45B, PTBP2, NDE1, FHIP2A, BTAF1, PDE4D, MPPE1, METTL15, NFIB, ACAD8, CENPC, ZSCAN25, ADPRM

Column: pcbi.1010761.s009.xlsx-Fib_GEMs-V1460
Genes (18): FCRLB, AGK, PSME4, EIF5AL1, FAM174B, RAB8B, KLF10, HECA, RCAN2, KLF16, LIPE, SLC15A4, TRIQK, KCTD13, SLC38A12, TLE4, ZNF335, SLC60A2

Column: pcbi.1010761.s009.xlsx-Fib_GEMs-V1461
Genes (15): TOP3B, EPCAM, MICA, ARID2, ERMN, ATP1B1, KDM4B, TMEM120B, AGGF1, MXI1, XYLT2, NICN1, TRIP12, HDAC9, SYTL3

Column: pcbi.1010761.s009.xlsx-Fib_GEMs-V1462
Genes (15): KIN, PRPF3, TMEM229B, MICAL2, CCRL2, DOCK9, ARHGAP17, PKIG, RCOR3, DENND10, PLCG1, IQSEC1, ZNF136, ETV3, FGFBP3

Column: pcbi.1010761.s009.xlsx-Fib_GEMs-V1463
Genes (17): TBC1D24, KCTD18, PPM1F, SPINT1, ASB8, FBXO9, ITPK1, REXO1, NTNG2, VPS8, PTPRG, SERINC5, MCM7, IRAK4, ING3, SORD, KCNMB3

Column: pcbi.1010761.s009.xlsx-Fib_GEMs-V1464
Genes (19): GOLGA4, BAG5, CHST15, SMIM14, AGER, TAB3, FBXO31, TSC2, LRCH3, ALS2, ZNF790, PROX1, PYROXD1, NBN, POMC, CDKN1C, DNAJC27, DEPDC5, SHLD2

Column: pcbi.1010761.s009.xlsx-Fib_GEMs-V1465
Genes (16): MFHAS1, LEAP2, RNF125, RXRA, PLPPR2, CDK6, PAXBP1, FOXN2, EPM2AIP1, BCLAF3, SCAMP4, SFXN3, NECTIN4, FBRS, EIF5A2, CAPN7

Column: pcbi.1010761.s009.xlsx-Fib_GEMs-V1466
Genes (16): RNF144B, ZFAND2A, CRKL, RAB12, RETREG3, TCTA, NOL9, ZNF646, U2AF1L4, SYNM, FRZB, PIAS2, SAMD8, RIN3, CDKN1C, ERGIC1

Column: pcbi.1010761.s009.xlsx-Fib_GEMs-V1467
Genes (18): PGGHG, RAB29, IRAK3, NPHP3, PTTG1, PCNX2, NPDC1, PTPRG, SMG5, MEPCE, RANBP2, PRR12, SUPV3L1, PABIR2, NUFIP2, FCHO1, D2HGDH, DHX37

Column: pcbi.1010761.s009.xlsx-Fib_GEMs-V1468
Genes (18): EPCIP, CDK12, PDZD4, KLF8, KRABD5, NUDT7, AGL, FBRS, CRTC2, CDKN2AIP, SUCO, PHLPP2, MAL, NTHL1, ZNF248, TPCN1, HTT, SNTB2

Column: pcbi.1010761.s009.xlsx-Fib_GEMs-V1469
Genes (17): FCER1G, SRF, CHM, NAP1L2, PIAS3, HERC1, EPC2, VPS18, ZNF880, NAA16, TSPAN7, EDN1, FOXP4, WDFY2, ZNF512, DNAJA4, HINFP

Column: pcbi.1010761.s009.xlsx-Fib_GEMs-V1470
Genes (17): ZNF529, JUN, PPP1R9B, METTL16, ZXDC, RBM12B, ZNF518B, RARRES2, GPRC5A, CCDC126, MTREX, APOBEC3D, ESCO1, CYSLTR1, POM121C, R3HDM1, ACACB

Column: pcbi.1010761.s009.xlsx-Fib_GEMs-V1471
Genes (18): UBLCP1, ZNF628, ZNF708, IREB2, ZFP14, TASOR, POLL, DBF4, FYCO1, TAF1A, ZNF589, PIK3CA, CUL4B, SOX2, PHF2, SOS2, CES2, GPR183

Column: pcbi.1010761.s009.xlsx-Fib_GEMs-V1472
Genes (16): FBXO42, UBE2Q1, HEATR1, ZBTB35, DENND4A, ZC3H7A, PRDM15, PKIB, SRGAP2C, PGAP6, ZFAND2A, CCNK, ZFC3H1, ITGA6, DIAPH2, PHF2

Column: pcbi.1010761.s009.xlsx-Fib_GEMs-V1473
Genes (18): ABCA1, RECK, EPB42, ACTR3B, CLSTN1, ZNF559, ABTB3, CDK11B, PTPRS, FEM1C, TGFBRAP1, MTMR9, FSD1, IGFBP2, OSGIN2, FANCB, ZSCAN18, KBTBD8

Column: pcbi.1010761.s009.xlsx-Fib_GEMs-V1474
Genes (17): FGD2, FLOT2, RABGAP1, IQSEC1, MMS22L, FAM76A, ZNF10, LAMA3, PTPRN2, H4C8, GGA3, MON2, NCF4, STXBP3, OPN3, RAD1, ZBTB24

Column: pcbi.1010761.s009.xlsx-Fib_GEMs-V1475
Genes (18): KANSL2, MAPKAPK2, FBXO41, OTUD3, IL1B, SDR16C5, NEIL1, UCHL1, FAXDC2, ZC3H18, ZNF101, GATAD2A, VCPKMT, ZCCHC2, ZNF544, CLCN6, NUP160, USF3

Column: pcbi.1010761.s009.xlsx-Fib_GEMs-V1476
Genes (18): ADAM17, DGKD, PIK3CD, PRKCB, ADAMDEC1, APOL2, UBE4A, FAM13B, ADCK1, GMIP, SPATA33, ZNF335, ZCCHC8, RNF144B, TNFRSF12A, VPS13C, DAPP1, H4C16

Column: pcbi.1010761.s009.xlsx-Fib_GEMs-V1477
Genes (16): LILRB1, GAB2, ADGRL4, RABEP2, FRAT1, CAMK2G, EP300, KRT86, MBTD1, LAMC1, NLRP1, UHRF2, ZSCAN18, FZD3, ZNF264, USP25

Column: pcbi.1010761.s009.xlsx-Fib_GEMs-V1478
Genes (16): UVRAG, PCNX1, SPATA33, P2RX1, EDEM1, GSK3B, ZNF44, ERCC6L2, QRSL1, CYB5D1, SP3, BRICD5, COQ7, B3GAT2, SLC16A11, RBM14

Column: pcbi.1010761.s009.xlsx-Fib_GEMs-V1479
Genes (16): ARHGEF26, PDE6B, SORD, POLM, ZSWIM4, ARHGAP17, CRKL, PHC2, QRICH1, DCAF5, C3orf62, PLEKHO2, HIC2, NBEAL2, SIK3, ZNF567

Column: pcbi.1010761.s009.xlsx-Fib_GEMs-V1480
Genes (17): GALNT2, ZNF2, SHPRH, LPGAT1, RAP1GDS1, AKAP10, AGO3, CCDC32, MYO1F, RPAP2, LRRC2, PIEZO2, CCNT2, EPM2AIP1, EID2B, ATP11B, EPHX2

Column: pcbi.1010761.s009.xlsx-Fib_GEMs-V1481
Genes (17): HACE1, MEI1, TMEM154, YTHDF3, SLC9A6, ACAP3, ALOX5, PRKAR2A, DIP2A, SLFN12, HLX, SETD7, KIAA2013, SERPINB9, ZFP62, ACE, TRAPPC11

Column: pcbi.1010761.s009.xlsx-Fib_GEMs-V1482
Genes (18): NFAT5, FOS, DCP2, TLR1, ANKAR, RFFL, TIMP3, POLK, EEIG2, ZNF100, ZNF841, FBXO9, RAD54L2, MEI1, RASSF2, ETFDH, ITFG1, PPP1R15B

Column: pcbi.1010761.s009.xlsx-Fib_GEMs-V1483
Genes (17): PIEZO2, SPIDR, HOXB4, NUP160, OXR1, CHRNB1, COQ7, BLTP2, C2orf69, ANKRD17, PCIF1, ZNF76, ZNF687, CD8A, PARP8, S100A9, ZNF107

Column: pcbi.1010761.s009.xlsx-Fib_GEMs-V1484
Genes (13): USP9Y, FKRP, SEC24B, NSUN6, SNTB1, HACE1, PCYT1A, UMAD1, PWWP2A, CCDC32, REXO1, ZNF701, FLT1

Column: pcbi.1010761.s009.xlsx-Fib_GEMs-V1485
Genes (12): ITPKB, ETV2, USP9X, RUFY1, RAB20, ALDH1A1, LRRC28, PIDD1, WASHC4, DOP1B, MMGT1, LEMD3

Column: pcbi.1010761.s009.xlsx-Fib_GEMs-V1486
Genes (19): PLCL2, HYAL2, CALHM6, TTBK2, MBD6, ITPRIPL1, RALGAPB, AGFG2, SGF29, DAPP1, AGL, XPO1, CEP78, NUP98, GNAQ, SPRR1B, CHUK, FHIT, PBRM1

Column: pcbi.1010761.s009.xlsx-Fib_GEMs-V1487
Genes (18): CPQ, PTAR1, ZNF121, ACADSB, LRRC75A, RSKR, IFIT5, SLC43A1, ICOS, UBE4A, ITGB6, FKBP15, ZNF566, LRRC27, UBOX5, GIGYF1, INSR, SYNPO

Column: pcbi.1010761.s009.xlsx-Fib_GEMs-V1488
Genes (17): GPD1L, H6PD, HPSE, RPS6KA4, CHKB, PTCH1, SETD2, PCDH9, NDOR1, FASTKD5, MTO1, SEMA4A, DIS3, XPO4, NOMO3, ZNF808, RNF141

Column: pcbi.1010761.s009.xlsx-Fib_GEMs-V1489
Genes (18): RRAGB, TRIM52, RABGEF1, RASSF6, PLAGL1, PELI1, MLYCD, ZFP62, WDR48, RGS3, NNT, FCHSD1, PARP8, ARHGAP18, MRE11, ATP8B2, NCK2, ZNF410

Column: pcbi.1010761.s009.xlsx-Fib_GEMs-V1490
Genes (19): DRAM1, PSEN1, GNB5, WDR54, PLEK, SLC16A11, PTAFR, ACKR3, MCM3AP, CREB1, ASPHD2, COQ7, ARL17B, FBXW7, TMEM245, NUP160, IKBKB, F8, WDTC1

Column: pcbi.1010761.s009.xlsx-Fib_GEMs-V1491
Genes (19): ZNF780A, RUNX3, SLC30A4, MAL2, RHOJ, IDNK, RAD17, ENPEP, ARB2A, NTHL1, CTBS, WDR73, ZNF426, ZNF117, ASS1, GNL3L, MOAP1, ABHD3, INTS8

Column: pcbi.1010761.s009.xlsx-Fib_GEMs-V1492
Genes (16): NEO1, NPRL2, ZNF592, FHIT, MMP13, ASB8, RNF168, COQ10A, SP140L, RFESD, TSPAN7, GABPA, STK36, ZNF738, SYCE1L, APLN

Column: pcbi.1010761.s009.xlsx-Fib_GEMs-V1493
Genes (18): SLC12A6, LAMC2, EHMT1, SUSD6, ATXN1L, DHX57, TAB2, CES1, SULT1C4, SESN2, STAMBPL1, SCLT1, MBTD1, GABPA, ZNF431, DDX60, BACH1, SOD2

Column: pcbi.1010761.s009.xlsx-Fib_GEMs-V1494
Genes (16): PRCP, ANKDD1A, LAG3, NAAA, ATG7, VPS39, COL6A1, FAM13C, INKA2, SRGAP2C, NAALADL1, ZBTB41, UNC119, STMN1, CHI3L2, AVL9

Column: pcbi.1010761.s009.xlsx-Fib_GEMs-V1495
Genes (16): ACOT4, KRI1, RDH10, MACC1, MCTP2, RNASE1, PXYLP1, PPP6R3, CYP1B1, TRMO, C3orf62, CRLF3, DTX3, CLDN11, ZNF266, SLC43A2

Column: pcbi.1010761.s009.xlsx-Fib_GEMs-V1496
Genes (18): SAXO6, NT5C3A, SHPRH, MKNK1, SAMD4A, CD302, TMEM106A, PYROXD2, FAM193A, AMN1, JAG2, IL7R, AMFR, DAPL1, CBR4, INTS6L, MAFK, MILR1

Column: pcbi.1010761.s009.xlsx-Fib_GEMs-V1497
Genes (19): STAC3, TBCD, FAM53B, KCTD12, KRIT1, LRRC17, SLC25A44, RBMXL1, ZSCAN25, PLEKHG3, MTHFR, IFIT3, MPPE1, PELI2, CDK5RAP1, SUPT6H, NOCT, PRKX, ZC3H7A

Column: pcbi.1010761.s009.xlsx-Fib_GEMs-V1498
Genes (16): DNAJA4, TFEB, AP5Z1, MCOLN1, TMPRSS2, SNX29, ING3, BCL2L1, CMTM4, NKRF, TNIK, CEBPA, POFUT4, GMCL1, AKT2, TNFRSF25

Column: pcbi.1010761.s009.xlsx-Fib_GEMs-V1499
Genes (17): ATP6V0A2, RELCH, MIIP, TRIB3, BTBD7, FOXJ2, BRD10, JARID2, NABP1, GPS2, GABARAPL1, ZNF169, FAM24B, ZGLP1, RNF170, COX7A1, MPHOSPH9

Column: pcbi.1010761.s009.xlsx-Fib_GEMs-V1500
Genes (17): SPTY2D1, UBE2C, RAB11FIP2, HYPK, ZNF33A, TAF3, ST3GAL1, ZNF16, PLEKHO2, IFI30, CUL2, STXBP6, WHRN, CES1, NOL12, RB1, WDR6

Column: pcbi.1010761.s009.xlsx-Fib_GEMs-V1501
Genes (16): CBLL1, PTPRJ, CMPK2, PCGF3, ZNF597, ORC2, INPP5K, H2AC6, ZNF595, ITPKB, BTAF1, FDCSP, CEP170, SGSH, BEX4, XPNPEP3

Column: pcbi.1010761.s009.xlsx-Fib_GEMs-V1502
Genes (18): ADAM17, XAB2, ATF7IP2, SNTB2, PHF7, RETREG1, PDP2, MXI1, APOL2, SAMTOR, CNKSR3, S100A2, TBC1D31, ZFP90, C1orf174, IL23A, ARPIN, DCAF15

Column: pcbi.1010761.s009.xlsx-Fib_GEMs-V1503
Genes (17): PIK3R3, IQSEC1, UBXN7, NPEPL1, YTHDF1, FOXK1, TMEM107, CHD1L, DES, PBX3, RLN1, KYAT1, GK, ZNF792, DNAAF2, RHPN1, KLHL9

Column: pcbi.1010761.s009.xlsx-Fib_GEMs-V1504
Genes (18): MAML3, EP300, CXCL16, SLC7A11, DISC1, MAN2C1, TRPM7, PURA, SLC35E2B, SAMD10, RNF113A, ISG20L2, ZNF8, KRT13, TBC1D24, CLASRP, LAMB2, FAM25A

Column: pcbi.1010761.s009.xlsx-Fib_GEMs-V1505
Genes (17): CFP, OSTM1, RAPGEF6, ZNF780B, MEF2C, PRIMPOL, RAD1, TMEM120B, KIF20B, C2CD2L, SNAPC4, QTGAL, AMDHD2, DGCR2, ATP6V1E2, HNRNPUL2, TMEM62

Column: pcbi.1010761.s009.xlsx-Fib_GEMs-V1506
Genes (16): WDR83, LMCD1, VPS53, ETFDH, NUP107, MDM2, ARK2N, ZNF701, ARHGEF9, PDLIM5, TTC32, PLEK, ACCS, ABCC1, ZNF398, LRIG1

Column: pcbi.1010761.s009.xlsx-Fib_GEMs-V1507
Genes (16): SMKR1, STX17, DGCR8, RPTOR, CSAD, ZNF783, SIN3B, ZNF839, TRAPPC2, MTMR4, BCLAF3, TOP3A, SUN1, NPEPPS, ETV3, CDKN2C

Column: pcbi.1010761.s009.xlsx-Fib_GEMs-V1508
Genes (15): ZNF395, MLLT10, GBP3, PSTPIP2, YBEY, FXYD3, CDC42EP3, CCNT1, TASOR, MON1B, GPR65, MED17, CASC3, ZBTB14, DENND6A

Column: pcbi.1010761.s009.xlsx-Fib_GEMs-V1509
Genes (18): MED1, TUG1, PCDH9, OTULIN, USP36, PCSK5, ATP6V1A, IREB2, GATA2, RABL2B, GGT5, PTPN9, TRAK2, AGFG1, ZNF821, CALHM6, XAB2, TBC1D24

Column: pcbi.1010761.s009.xlsx-Fib_GEMs-V1510
Genes (18): ENPP5, PDGFA, RASA4, SKIC3, TTC38, TASOR, CEBPA, SLC39A10, PCIF1, CLASP2, MRE11, TMEM191C, ZNHIT6, RLF, CNOT8, ERGIC1, SHROOM4, KMT5B

Column: pcbi.1010761.s009.xlsx-Fib_GEMs-V1511
Genes (18): GARRE1, SESTD1, GAK, TRAFD1, JOSD1, PPIP5K2, NBPF10, IRAK1, STRBP, NEK8, EPG5, STC2, PNPLA8, RAB3GAP2, WDR5B, HUS1B, NBAS, S100A14

Column: pcbi.1010761.s009.xlsx-Fib_GEMs-V1512
Genes (19): ULK3, KRI1, BCAS1, PRCD, TMEM143, IREB2, HGS, TAF1A, ARRDC4, ARIH2, ARB2A, ANKAR, MBOAT7, LIPA, TIGD1, ITGA10, C2CD3, UBASH3B, ARMC5

Column: pcbi.1010761.s009.xlsx-Fib_GEMs-V1513
Genes (17): ISG20L2, DTX3L, LAMC2, SEL1L, TRAPPC9, GAK, NXF1, ZNF37A, USP38, TBC1D20, PNPLA8, GATAD1, HAGHL, ANK3, TRAF3, AREL1, DNAJB1

Column: pcbi.1010761.s009.xlsx-Fib_GEMs-V1514
Genes (16): DMXL1, EBF1, TSPYL2, ATP8B2, VPS50, ZNF792, POLR3E, POU5F2, PAPOLG, MGP, RBM10, FHL3, TBC1D5, CTDP1, STK26, TKTL1

Column: pcbi.1010761.s009.xlsx-Fib_GEMs-V1515
Genes (17): ZNF274, NOTCH3, RALGAPA1, RPS27, GSR, ABR, DIS3L2, LMBRD2, PCNX4, POLR2J2, PTCH2, ZNF275, GDF11, MCM9, SAP25, BCL3, PDIK1L

Column: pcbi.1010761.s009.xlsx-Fib_GEMs-V1516
Genes (16): ZBED5, ACLY, CCDC50, OAS1, FNDC3A, MED17, SERAC1, PCIF1, SZT2, PARP6, RPRD2, POLD4, CDHR3, NOP9, PLEKHF2, SULT1A1

Column: pcbi.1010761.s009.xlsx-Fib_GEMs-V1517
Genes (16): SLX4, ABCD4, C12orf76, RHBDF2, CASD1, BTBD9, CCL4, DDX60L, ZBTB34, CEP250, CCL3, SETDB2, GBP1, RPS27, LLGL2, MAP2K7

Column: pcbi.1010761.s009.xlsx-Fib_GEMs-V1518
Genes (17): B4GALT5, TMEM156, SMARCA2, PRKRIP1, KDM5C, RPRD1A, GCC1, DNAJC13, DNAJC16, TRAF6, SUPT3H, HYPK, FAM193A, UTY, ZNF440, PDE9A, SLC9A9

Column: pcbi.1010761.s009.xlsx-Fib_GEMs-V1519
Genes (15): ZSCAN9, LTA4H, PILRA, PILRB, GPR82, TAB2, SLC36A4, GFOD1, ZNF836, CLASP2, NOL4L, SAA1, HTT, ZNF875, GZF1

Column: pcbi.1010761.s009.xlsx-Fib_GEMs-V1520
Genes (14): DCAF16, BRAF, APOM, CXXC1, ANKRD36C, TTC33, VPS26B, RPRD2, B4GALT5, TMEM245, ANGEL2, CDK19, ARSB, TSPAN1

Column: pcbi.1010761.s009.xlsx-Fib_GEMs-V1521
Genes (16): CNOT8, ELF3, BBC3, GLIPR2, STRADA, SLC39A9, NUDT19, SYNE2, STIM2, TLK1, HSH2D, HINFP, ZXDC, DNAJC27, RNF41, UNK

Column: pcbi.1010761.s009.xlsx-Fib_GEMs-V1522
Genes (17): ZNF568, TSLIG2, SESN2, ZNF121, SRD5A3, CYB561D1, ARL17A, ITPR1, TXNDC16, CDS2, TUBGCP4, ARIH1, FANCB, ZNF562, MARF1, H6PD, KRT8

Column: pcbi.1010761.s009.xlsx-Fib_GEMs-V1523
Genes (18): MRPS24, WDFY3, SPEF2, TAPBPL, KIAA1143, CUL5, TFEB, HSPB8, STK11, PLXNB2, SPOP, TTC7A, NF1, ZNF273, PLPPR2, IL4R, ADAMTS5, CENPC

Column: pcbi.1010761.s009.xlsx-Fib_GEMs-V1524
Genes (17): TRIM13, ZNF276, ZNF677, SUN1, ATP11B, STRADB, ADCY7, ZNF821, SPEF2, NCOA2, SPIN2B, CCNT1, FBXO44, THRA, ISG20L2, XRRA1, NT5C2

Column: pcbi.1010761.s009.xlsx-Fib_GEMs-V1525
Genes (17): ADAM15, PRKX, ZCCHC10, PCDH9, MYBL1, PARP12, IFI30, STX1A, PIGN, TAOK1, DENND4C, ANKRD42, SBSN, ENTPD4, SNX10, IQCN, DNAJA4

Column: pcbi.1010761.s009.xlsx-Fib_GEMs-V1526
Genes (18): AKR1C2, HOXB4, KLF7, SHLD1, LRRC8C, IVNS1ABP, MCM9, STAG1, GZF1, STAM, ANKRD44, PNPT1, WDR11, RPS6KA4, ZFP91, LEAP2, SLC2A13, ZFP62

Column: pcbi.1010761.s009.xlsx-Fib_GEMs-V1527
Genes (18): PIM2, ZCCHC8, RRAS2, ANKDD1A, PRMT9, HSPB8, TBC1D14, MYL9, BROX, TRAK2, ITGA9, RANBP10, C1QC, RANBP6, SLC25A53, MSL2, TMEM170A, CIART

Column: pcbi.1010761.s009.xlsx-Fib_GEMs-V1528
Genes (18): CSF1, ZNF33A, ZFC3H1, SECISBP2L, RSAD1, CCL20, JAK2, TMEM107, AGFG1, HYCC2, CYSLTR1, UNK, CAPS, KRIT1, C1QC, SLC9A6, UBE3D, LYRM9

Column: pcbi.1010761.s009.xlsx-Fib_GEMs-V1529
Genes (17): FIG4, DENND3, DHX38, NBPF15, MMP17, SBF2, TTC12, SLC8B1, SELL, ZNF880, ARSA, LY6K, SPNS3, NOL12, FNDC3A, TYW5, ZNF385A

Column: pcbi.1010761.s009.xlsx-Fib_GEMs-V1530
Genes (15): NKAPD1, ZBTB39, ZNF566, USP38, RELL2, PTGS1, ZSWIM4, NEDD9, H2BC21, QPCT, ESCO1, SERF1A, JAKMIP2, GTPBP1, H1-2

Column: pcbi.1010761.s009.xlsx-Fib_GEMs-V1531
Genes (15): POM121C, CTDSPL2, MTM1, RRAGD, IFI44, ST6GALNAC6, CIC, VHL, CPVL, ZNF10, ITPRIP, AGK, NOTCH1, GPRC5A, FAM184B

Column: pcbi.1010761.s009.xlsx-Fib_GEMs-V1532
Genes (18): POGK, NINL, NAAA, LRRC75A, METTL3, PRR14, S100PBP, H2BC21, DAAM1, CCDC184, TTC38, GMFB, ELF4, SMAD4, BMI1, POLD4, ENGASE, CHUK

Column: pcbi.1010761.s009.xlsx-Fib_GEMs-V1533
Genes (18): GPRIN3, ZCCHC3, LRIF1, STX11, ELN, SRGAP2B, MLLT6, HERC5, SYNE1, OXSR1, CLDN11, PXN, PRKCD, GATAD2A, FXYD3, NUP160, COL5A2, GATAD1

Column: pcbi.1010761.s009.xlsx-Fib_GEMs-V1534
Genes (16): TTC13, DCLRE1C, DDHD1, CDK5RAP1, BLOC1S6, NT5C2, PRELP, FBXO42, RNF220, FCF1, CYBRD1, CSTF2T, PILRA, KRT6B, POLK, TAF8

Column: pcbi.1010761.s009.xlsx-Fib_GEMs-V1535
Genes (17): CXCL12, TAF13, SMAD1, DPYD, GNLY, ZNF526, RPAP1, KLHL2, CERT1, PIGN, KLRC2, RUBCN, CAMTA2, DUOX2, TAF8, HCK, LTO1

Column: pcbi.1010761.s009.xlsx-Fib_GEMs-V1536
Genes (14): ARHGAP17, SLC25A37, SNAP47, TNRC6C, KLHL25, ATP5MGL, CHERP, TSC22D2, TXNDC16, ZSCAN26, SETD6, ZNF563, SLC16A4, HYPK

Column: pcbi.1010761.s009.xlsx-Fib_GEMs-V1537
Genes (18): AKR1C3, MON2, FGFBP1, CTCF, MIA2, SLC30A4, TMEM65, GNPAT, DPP8, TRIM14, TNFRSF12A, C2orf69, AP5B1, MTERF2, TRIQK, ARRB1, RNF122, ZNF263

Column: pcbi.1010761.s009.xlsx-Fib_GEMs-V1538
Genes (19): HECTD4, IFFO1, S100A9, TNFRSF21, KMT2B, TMCO6, TOPORS, LARP4B, TRIM11, FAAP100, RCOR3, UGGT1, XRN1, SDE2, CPE, KLK1, FUCA1, TENT4B, TMEM87B

Column: pcbi.1010761.s009.xlsx-Fib_GEMs-V1539
Genes (16): S1PR3, PRR14L, ZNF502, CENPT, NBAS, DHFR2, STARD9, CXXC1, TCOF1, SH3TC1, ZNF429, DIP2A, SLC49A3, TRIM4, ZNF564, FIG4

Column: pcbi.1010761.s009.xlsx-Fib_GEMs-V1540
Genes (16): NR2C1, LIF, HCK, POC5, PPM1D, PHKB, KDM2B, ELF3, INTS4, SLF2, PPOX, DBT, MICAL2, RFESD, ARL4C, CBFA2T2

Column: pcbi.1010761.s009.xlsx-Fib_GEMs-V1541
Genes (16): RNFT1, ADA2, DNASE1, CA5B, RAB1B, ZNF142, CASS4, CCP110, TRIM13, IFIT2, DIABLO, PPP1R12C, SEMA7A, CNKSR3, RUNX3, PLEKHO2

Column: pcbi.1010761.s009.xlsx-Fib_GEMs-V1542
Genes (18): MTFP1, SMURF2, UPF3B, ARHGAP24, NBEAL2, TNFRSF25, PPP1R12C, STRN4, SUPV3L1, MTMR4, H2BC11, MYO5A, SEZ6, FBXO46, UBN2, LRP1, FAM91A1, ZNF256

Column: pcbi.1010761.s009.xlsx-Fib_GEMs-V1543
Genes (15): CLEC7A, HTT, LYRM9, MAU2, PHACTR1, ADNP2, POLRMT, DCTN4, METTL15, HIRA, MID1IP1, BRD1, KSR1, PPOX, GDF10

Column: pcbi.1010761.s009.xlsx-Fib_GEMs-V1544
Genes (17): PRKCE, CDK1, EXOC1, SYCE1L, FGD4, LYST, FAM53C, THADA, PPP3CB, BLOC1S6, SPRR2E, CYRIA, CTDP1, RSAD1, FANCA, ZNF611, EHBP1L1

Column: pcbi.1010761.s009.xlsx-Fib_GEMs-V1545
Genes (19): ZNF526, CWF19L2, RUNX1T1, GNA15, ACOT4, ANKRD42, TBCD, YY1AP1, WDFY3, CMTR1, UACA, KDM2A, DUOX1, CYP2R1, UIMC1, ZNF628, CYP3A5, ALPK1, ZNF324

Column: pcbi.1010761.s009.xlsx-Fib_GEMs-V1546
Genes (16): NKRF, CLEC4D, PIK3R5, DGKE, TAOK2, PIAS2, ZNF92, SAMD8, HSDL1, KLHL20, RALGAPA1, FCSK, DHX8, ZNF701, KCNE1, WWP1

Column: pcbi.1010761.s009.xlsx-Fib_GEMs-V1547
Genes (18): ZBTB22, GMEB2, LAMB3, STXBP4, TMLHE, GNPAT, SLC25A30, JAG2, TCN2, PPOX, TARS3, TP53INP1, PTCH2, AKAP8L, RUNDC1, SGMS2, PRIMPOL, ZNF526

Column: pcbi.1010761.s009.xlsx-Fib_GEMs-V1548
Genes (17): KIF13B, BEND7, GPR183, HSH2D, ZNF764, MBD2, CST6, ATG14, BLTP2, ESCO1, NT5C3A, RAB27A, EP300, ETV2, RCBTB1, IL11RA, ABRAXAS1

Column: pcbi.1010761.s009.xlsx-Fib_GEMs-V1549
Genes (18): LYPLAL1, MT1E, MRGPRF, PHF2, ZNF687, CFD, C6orf132, BMI1, EFNA1, CENPT, TYW5, PSMA6, ZNG1E, DMAC2L, ZNF785, NUP214, CTSZ, NGLY1

Column: pcbi.1010761.s009.xlsx-Fib_GEMs-V1550
Genes (18): PLEKHO2, ZNF2, ING3, NFKB1, OSGEPL1, RELT, FKBP15, FAR2, MAVS, GPCPD1, NCF2, DDHD2, JMY, DNMT3A, PCED1A, RNF168, RFTN1, PCSK5

Column: pcbi.1010761.s009.xlsx-Fib_GEMs-V1551
Genes (17): CCP110, NCOA6, TMEM91, KCTD2, SLC12A6, CRCP, PTTG1, ZNF394, ZNF641, ZNF512, TNFRSF9, NSUN5, CDC14A, COL6A3, SLC39A8, COL17A1, C3orf62

Column: pcbi.1010761.s009.xlsx-Fib_GEMs-V1552
Genes (16): ACSF3, BRD1, TSLIG3C, MXI1, RIGI, C2orf68, PRR4, TSHZ1, CYP4V2, AGK, TMEM161B, MED26, FCHSD1, RAB11FIP1, CPEB4, PAPOLG

Column: pcbi.1010761.s009.xlsx-Fib_GEMs-V1553
Genes (18): CASC3, AP4S1, CAPS, FBXO33, EXOSC6, FRMD8, PRKX, RETREG3, ORC2, NOL9, USE1, USP7, EEIG1, MOSPD2, SFI1, HERC2, DHFR2, DNAJC27

Column: pcbi.1010761.s009.xlsx-Fib_GEMs-V1554
Genes (18): POLH, CMTR2, GJB6, UBR3, MT1G, STK32C, CWC25, GABBR1, SYNE3, BLTP1, KIF21B, IL12RB1, EHMT2, JADE1, INPP5F, RORA, PLAGL1, NCK2

Column: pcbi.1010761.s009.xlsx-Fib_GEMs-V1555
Genes (17): FBXO33, ZZEF1, DGKH, NRGN, MT1M, SNTB2, INTS3, PROSER1, USP24, RFTN1, SHROOM4, ABLIM1, ADIRF, SMAD7, SPRR2D, TBC1D10B, TRPV2

Column: pcbi.1010761.s009.xlsx-Fib_GEMs-V1556
Genes (16): C6orf136, TDRD7, SETD7, ATXN2L, PBRM1, SLX4, HDAC10, ZNF37A, RRP12, CAPN12, CREB3L2, ZNF628, ZNF217, FIG4, ACVRL1, CDKN2A

Column: pcbi.1010761.s009.xlsx-Fib_GEMs-V1557
Genes (17): ZNF566, ZNF518B, DHX38, TMEM170A, TRAPPC10, NBPF12, TRIM52, YY1AP1, PDP1, DAB2, SCAPER, IFITM3, MTMR9, MAN2A2, SEMA4A, B4GALT5, SNRNP48

Column: pcbi.1010761.s009.xlsx-Fib_GEMs-V1558
Genes (18): DDHD1, APOL3, ZNF765, SWSAP1, STX1A, GSE1, SFI1, PLTP, PDE7A, EID3, NAGA, RASA2, PIK3C3, EDN1, KLF7, GM2A, PFKFB4, NACA2

Column: pcbi.1010761.s009.xlsx-Fib_GEMs-V1559
Genes (16): CMKLR1, AP3M2, HBA2, FBN1, PABIR2, AQP3, C6orf136, SGMS2, CYB5R5, ZMYM5, HMG20A, PREPL, TBC1D4, CNTRL, DZIP3, TMEM62

Column: pcbi.1010761.s009.xlsx-Fib_GEMs-V1560
Genes (17): OMA1, FAR1, CA11, ZNF420, EXOC6, RORA, SGF29, CXCL13, WDTC1, DPP4, PLEKHF2, POLG2, NRIP1, DMAC2L, PPP1R3D, ERAP1, INPP5A

Column: pcbi.1010761.s009.xlsx-Fib_GEMs-V1561
Genes (18): TRIM59, UMAD1, BTAF1, ARHGAP35, ARHGEF37, CWF19L2, CLDN15, COL6A2, NBPF14, CDADC1, UBXN11, COP1, AGO4, MTMR1, SIPA1L1, MMS22L, NPIPB5, RAB2B

Column: pcbi.1010761.s009.xlsx-Fib_GEMs-V1562
Genes (17): EPS8L1, GABARAP, PRR14L, SNAP47, BEX5, CACUL1, CHRNE, TBC1D24, KLHL8, NRROS, FAM111A, CCDC14, ACSL6, ELK3, CXorf38, POLR2J2, MAPDA

Column: pcbi.1010761.s009.xlsx-Fib_GEMs-V1563
Genes (18): ATG9A, PCDH17, NUMA1, TRIM35, ANKRD36C, KLF5, KCTD2, ZNF10, KPNA5, TEP1, CCDC71L, TCF20, EPM2AIP1, GNG7, CCL4L2, KCTD21, WAPL, TUBGCP2

Column: pcbi.1010761.s009.xlsx-Fib_GEMs-V1564
Genes (17): WNT10A, GAB2, ZNF12, NOTCH1, CMTR2, TBK1, EML4, ZNF287, STK11, ZNF880, LRRK2, NUMA1, FBXO38, SPIN2B, IL33, ELF4, ARMC5

Column: pcbi.1010761.s009.xlsx-Fib_GEMs-V1565
Genes (17): SFXN5, ABCC1, COX18, ZNF2, ZCCHC7, LY75, PRKAR2A, PLEKHB1, ZNF181, AEBP2, POU2F1, XPO1, SMCHD1, ZNF865, SFI1, TSHZ3, LRRC28

Column: pcbi.1010761.s009.xlsx-Fib_GEMs-V1566
Genes (18): ZNF28, ZNF316, PPP6R2, TAF8, IRF4, NPW, MED16, ZNF736, RHBDF2, TNK2, NEDD9, ZDHHC17, NEIL2, MCM3, S1PR3, ZNF236, MT1E, NXPH4

Column: pcbi.1010761.s009.xlsx-Fib_GEMs-V1567
Genes (17): OTUD1, RANBP2, NBPF11, PI3, NBPF9, CSTF2T, CDKN2A, KLHL20, GRIPAP1, RAB11FIP2, LARP4B, AZI2, SPTY2D1, IRF2BPL, PTCH1, CSF1, SLFN11

Column: pcbi.1010761.s009.xlsx-Fib_GEMs-V1568
Genes (18): PRMT7, ATF7IP, ZNF540, BATF, LTN1, SFI1, CCDC146, ZNF48, CCDC159, STAB1, DHX37, TEP1, VPS39, SNX13, GAK, NTHL1, TRAFD1, ARHGAP27

Column: pcbi.1010761.s009.xlsx-Fib_GEMs-V1569
Genes (18): PTMA, FAM76B, PARP10, STK36, PLCB1, METTL18, HNMT, CRYZL1, VMAC, PIF1, ZNF184, GEMIN7, ADAT2, ZNF544, TCAF2, PDK3, SEC24B, ZNF566

Column: pcbi.1010761.s009.xlsx-Fib_GEMs-V1570
Genes (17): PCBP3, SIN3B, CMTR1, TRMT6, CDCA7, RFX7, INO80B, PDPK1, FBP1, ZMYM6, EDEM3, METTL17, CLSTN3, SBF2, DUSP6, TPCN1, SPATA20

Column: pcbi.1010761.s009.xlsx-Fib_GEMs-V1571
Genes (14): ZNF414, CCR1, MTF1, UBXN2A, MT1M, MICAL2, NLRC5, SEPSECS, SLC15A4, CDA, C2orf76, LRRC8D, KDM3B, KAT6A

Column: pcbi.1010761.s009.xlsx-Fib_GEMs-V1572
Genes (19): POFUT2, METAP1D, CXXC5, ABCB10, MTMR9, SLC16A4, ITPRIPL1, ABCD1, HMG20A, TSC2, PDZK1IP1, STAG1, TMEM63A, FOXJ2, ZBTB7B, C19orf33, BCO2, JSRP1, RNF130

Column: pcbi.1010761.s009.xlsx-Fib_GEMs-V1573
Genes (16): CCNB1, CREBZF, NACA2, ZBTB4, PHLDB3, ASB8, ZNF606, PBX3, RNF216, PACS1, DBT, ABHD14A, EPC2, TTC21A, BTN2A1, ZNF564

Column: pcbi.1010761.s009.xlsx-Fib_GEMs-V1574
Genes (15): ZMYND8, PGGT1B, UNK, SRCAP, SMYD4, PTGER2, PRDM15, ZNF529, WDR44, MED14, ACP6, CSKMT, ZNF880, RRAS2, CTSK

Column: pcbi.1010761.s009.xlsx-Fib_GEMs-V1575
Genes (17): NSUN6, FBXO46, HINFP, RABGEF1, AKAP8, LRP3, TMEM45A, HMGCR, RAB20, FPR2, MRI1, LIMK1, SP1, TGFB3, CEACAM1, TAF4, RGCC

Column: pcbi.1010761.s009.xlsx-Fib_GEMs-V1576
Genes (18): SLC25A37, FIBIN, MOSPD2, NLK, PLEKHG2, OXSR1, ATG9A, THEM4, DOCK9, QRSL1, MAVS, CYBB, IVNS1ABP, PDPR, DICER1, CCSAP, FLVCR1, SFXN5

Column: pcbi.1010761.s009.xlsx-Fib_GEMs-V1577
Genes (17): PTHLH, SAMD1, WARS1, TUBGCP2, ZBED4, COL12A1, GPCPD1, DIS3, RBM14, CLEC2D, RPP21, SIPA1L3, CRADD, CLOCK, RSAD1, COP1, BTAF1

Column: pcbi.1010761.s009.xlsx-Fib_GEMs-V1578
Genes (17): ADAMTS2, THAP6, PTGS2, ZFP30, ATMIN, LINS1, KIF22, NCOA4, PRKCE, ALOX5, ACKR3, RASGRP1, GTPBP1, DIDO1, SLC49A3, JARID2, MMAA

Column: pcbi.1010761.s009.xlsx-Fib_GEMs-V1579
Genes (17): FAM78A, MLH3, NUDT17, IL4R, ZNF277, STK11, BCOR, BCKDHA, ZNF761, MLLT6, FABP3, ZRANB1, RIN2, FNDC3B, PARD6A, UVSSA, PDPK1

Column: pcbi.1010761.s009.xlsx-Fib_GEMs-V1580
Genes (17): TTC38, HAVCR2, SFR1, CFL2, ZNG1E, CD74, NPTN, H2AX, SLC26A2, PEX6, TMCC1, IL33R, LHPP, COL19A1, ZNF548, SETD2, EVI5

Column: pcbi.1010761.s009.xlsx-Fib_GEMs-V1581
Genes (15): UVRAG, PGAP6, MVB12B, BRPF3, TRRAP, CSKMT, ZNF514, RFX1, ORC2, CLOCK, LRP3, SLFN11, XRCC4, RAB11FIP2, ARHGAP12

Column: pcbi.1010761.s009.xlsx-Fib_GEMs-V1582
Genes (16): SLC4A7, RNF39, TTC39B, D2HGDH, SNRNP48, FCGR2A, KLHL20, ABI3BP, DDX60, EED, INTS15, OSBPL7, SLC25A45, EMILIN2, CEP192, KRT5

Column: pcbi.1010761.s009.xlsx-Fib_GEMs-V1583
Genes (17): MTA2, MCPH1, PACS1, CNOT8, CLU, SAP30, NTRK1, RNF220, FAM219B, ZNF276, C21orf91, TMEM170A, ZNF234, PCMTD2, PARP12, TMEM209, ZNF597

Column: pcbi.1010761.s009.xlsx-Fib_GEMs-V1584
Genes (18): CLASP1, ANXA3, FBXO42, DUS2, RIGI, SDE2, NR2C1, TPCN2, ZNF267, MEST, RPA1, DUSP22, CCL5, KBTBD11, KCTD2, TMEM116, BRD9, LRRC75A

Column: pcbi.1010761.s009.xlsx-Fib_GEMs-V1585
Genes (17): ZSCAN18, KIF20B, KIAA0319L, TMEM87B, RBM33, DEPP1, GLYR1, ETV3, POLR3A, ZBTB21, PCBP3, NADK, SLC33A1, ZBTB4, NUP160, ABCD4, SDE2

Column: pcbi.1010761.s009.xlsx-Fib_GEMs-V1586
Genes (19): PSMA6, NMT2, PANK4, RIPOR2, WDFY2, RGS16, DEPDC5, PI4KA, COXFA4L3, ZNF304, NISCH, EXTL3, FAM193A, ADCY4, PDPR, ARNT, CTBS, SHPRH, ZNF224

Column: pcbi.1010761.s009.xlsx-Fib_GEMs-V1587
Genes (17): SPOP, GM2A, MMP12, SLC35A3, PITPNM2, RABGEF1, UMAD1, POLRMT, SH3BP2, STRIP1, IER5L, SYT5, WWP2, WFDC2, PBX4, AQR, FBXO42

Column: pcbi.1010761.s009.xlsx-Fib_GEMs-V1588
Genes (19): RNF19B, CDH23, ITPR2, ZNF124, GATAD2A, NIBAN1, POU5F2, MESP1, RBL1, DENND4A, FANK1, CENPV, SORD, C21orf91, GDAP2, DGKE, RNF214, BACE2, TANGO2

Column: pcbi.1010761.s009.xlsx-Fib_GEMs-V1589
Genes (17): IDE, UQCC5, ZNF551, ZNHIT6, PCYT2, STRIP1, KRT13, MFSD8, COL5A3, POMC, KIF2A, DUSP6, VPS9D1, LRCH3, TRERF1, LPCAT4, CLASRP

Column: pcbi.1010761.s009.xlsx-Fib_GEMs-V1590
Genes (14): OBI1, SS18L1, RNF125, XPO1, THAP12, TASOR2, HRH2, ABCB7, CEPT1, RAF1, ASPHD2, TTC21A, TAPT1, MED14

Column: pcbi.1010761.s009.xlsx-Fib_GEMs-V1591
Genes (19): TASOR2, FEM1B, PPM1D, ZNF721, WDR27, RNFT1, ERAP1, CAPN7, ORC2, KLRC2, LRRC8C, SOS1, SUCO, SPEN, INTS15, SLC35A1, MCF2L2, RBM33, BMP2K

Column: pcbi.1010761.s009.xlsx-Fib_GEMs-V1592
Genes (16): CIITA, SIN3B, FBXO31, ANGEL2, ZBTB39, ATP7A, HERC4, SLC2A11, MMP23B, SH2B1, OLFML2A, LEAP2, APPL1, CALCOCO1, DNAJA4, SMARCD3

Column: pcbi.1010761.s009.xlsx-Fib_GEMs-V1593
Genes (17): ABAT, CCDC126, NSUN3, PPP6R2, PDE1B, GALC, MON1B, ZNF84, RUFY2, R3HCC1L, PI4KB, CREB5, AKAP8, RAB8B, STRN4, SSH1, FBXL20

Column: pcbi.1010761.s009.xlsx-Fib_GEMs-V1594
Genes (18): SBF2, ALPK1, MCF2L2, CKB, RBM22, PCNA, NIBAN2, ZSCAN18, CCNY, H2AC20, ZBTB11, CAVIN2, PPIP5K2, ADCY4, PITPNM1, SNX10, CMTM8, SNAPC4

Column: pcbi.1010761.s009.xlsx-Fib_GEMs-V1595
Genes (18): RRM2B, UBE3D, MUC1, BCDIN3D, FBF1, ATP9B, LGALS1, BAG3, FAM8A1, NEK7, TNFRSF1B, LASP1NB, ALG6, SOS2, SUPT6H, UBOX5, CLASP1, GAB1

Column: pcbi.1010761.s009.xlsx-Fib_GEMs-V1596
Genes (19): GNGT2, MCM7, KRT6B, SHISA2, IL7R, KCTD18, UPF3B, TCF20, LTN1, BLTP3B, DGKD, TVP23C, APOBEC3C, ZNF518B, LGALS8, TNFSF14, SAMSN1, BLOC1S3, H2AC6

Column: pcbi.1010761.s009.xlsx-Fib_GEMs-V1597
Genes (16): SLC38A7, CCNK, XPNPEP3, GXYLT1, NHLRC4, CPSF2, ZNF441, BTN3A3, SLX1A, SMURF2, ZNF224, TRIM11, ULK2, SYNJ2BP, ZSCAN9, ZDHHC6

Column: pcbi.1010761.s009.xlsx-Fib_GEMs-V1598
Genes (18): APOL3, C9orf72, PTHLH, JUP, CHUK, ZSCAN9, PCED1A, DUOX1, CAPG, TRAPPC2, PTGR3, ZNF211, POGLUT1, SLC20A1, CHML, RC3H2, IL17RA, CUL5

Column: pcbi.1010761.s009.xlsx-Fib_GEMs-V1599
Genes (19): PATL1, KIAA1328, C6orf132, LPCAT2, SBNO2, SF3A2, GABPA, NCOA1, PDIK1L, GMEB2, KIF5C, LRP1, ZNF799, RUBCN, SRCAP, NFIL3, DENND11, ARHGEF9, NUDT19

Column: pcbi.1010761.s009.xlsx-Fib_GEMs-V1600
Genes (15): ITPRID2, ZCCHC3, ZNF160, NPHP3, UBLCP1, TMEM209, IVNS1ABP, XYLT1, TIA1, SLCO2A1, FCRLB, ARID1A, ITPK1, PILRB, PLCG2

Column: pcbi.1010761.s009.xlsx-Fib_GEMs-V1601
Genes (17): CCDC146, MCM7, PRKACB, L3MBTL4, TBP, RPS6KA5, TRIM33, ZNF785, KIF2A, LMNB1, IP6K1, INSR, MAML1, FIZ1, PHTF1, ERMP1, ANKRA2

Column: pcbi.1010761.s009.xlsx-Fib_GEMs-V1602
Genes (16): NFX1, DUOX2, DHX40, SIPA1L1, HDAC4, HSD11B1, BLTP3B, ADAMTS10, ZFYVE27, MAP3K12, EHMT1, TMEM62, CCDC30, ADA2, CTCF, SEC23IP

Column: pcbi.1010761.s009.xlsx-Fib_GEMs-V1603
Genes (17): SERAC1, CENPW, SLC25A20, B3GNT5, KIAA0930, LYPLAL1, ZNF91, BEND7, RDH13, MAN2A2, AKR1C1, YPEL4, BATF, PTPN9, UBE2Q1, EML3, BICD1

Column: pcbi.1010761.s009.xlsx-Fib_GEMs-V1604
Genes (16): RC3H2, C1orf21, CWF19L1, REXO1, H2BC11, KIF3A, ZNF275, NSF, RBM48, TASL, TAF1C, SNIP1, EGFL7, CD14, CXorf38, L3MBTL3

Column: pcbi.1010761.s009.xlsx-Fib_GEMs-V1605
Genes (17): GNG2, FBXL3, PHTF2, ZEB1, PCLAF, WWP1, SEC24A, FAM174B, IL11RA, PHF3, ITGB4, ATR, RPA1, ZCCHC8, PABIR2, MLLT10, CRTC1

Column: pcbi.1010761.s009.xlsx-Fib_GEMs-V1606
Genes (17): ARHGAP35, LIPT1, CERT1, TPM2, POLRMT, SECISBP2L, TCF7L2, ANKS3, PAQR3, PLEKHG3, H2BC11, LAX1, KDM2A, WDR37, SMCO4, INPP4A, RGPD5

Column: pcbi.1010761.s009.xlsx-Fib_GEMs-V1607
Genes (18): STN1, GAN, GPRC5A, FBXO38, RIPK3, PIGA, CAMTA2, DENND1A, RPP21, CHI3L2, SLC12A6, SORT1, EP400, SPIN2B, ZNF761, THAP12, ST8SIA1, HCFC2

Column: pcbi.1010761.s009.xlsx-Fib_GEMs-V1608
Genes (17): ZNF100, ZNF266, TMEM255B, ZNF224, RPRD1A, ANKRD52, FBXW7, CREM, AKNA, RC3H1, MAP3K10, REXO1, RASSF7, ACOX1, PATL1, NIPBL, COQ10A

Column: pcbi.1010761.s009.xlsx-Fib_GEMs-V1609
Genes (18): KAT8, CASP2, MFSD8, GTF2IRD2B, SLC26A2, MINDY2, GPCPD1, ZNF793, LSM14B, SGF29, LYPD2, COL15A1, NTRK2, PRKD3, SPATA6, LMO7, PHKG2, SIRT1

Column: pcbi.1010761.s009.xlsx-Fib_GEMs-V1610
Genes (18): CALHM6, SIN3A, HYPK, PTPRE, SLC30A1, COX18, USP33, APOBEC3C, ZNF430, CYP4V2, ZKSCAN8, TANGO6, CCDC57, DIS3L2, GXYLT1, NFKBIB, PTBP2, CACNA2D4

Column: pcbi.1010761.s009.xlsx-Fib_GEMs-V1611
Genes (19): TXNIP, C18orf32, ZNF764, ZNF287, SCAF4, ORMDL3, USP38, KCNMB3, GXYLT1, LPIN2, RB1, DMTF1, POGLUT1, CRLF3, PCOLCE, ORC4, JSRP1, LHPP, GZMM

Column: pcbi.1010761.s009.xlsx-Fib_GEMs-V1612
Genes (18): RAD51D, HOMER1, SPIN4, USP33, ABR, METTL15, PPM1F, SPHK2, ENTPD4, ELMO2, TRIQK, KDM4C, MAST4, ECD, PTPN9, ZMAT3, ZNF28, SENP7

Column: pcbi.1010761.s009.xlsx-Fib_GEMs-V1613
Genes (19): CDHR3, CIITA, OTULIN, HSPH1, ZNF302, APOM, MYBL1, SGMS1, PPM1A, DTX3L, ZNF518A, TGFBR1, LCN2, MROH8, RAB29, CYB561D1, WASHC1, TMEM192, PILRB
